Paper: PMC10839560
Gene lists read by software from the paper's tables and supplementary files (Rummagene). Names were converted to human gene symbols, whatever the organism studied; row order is not kept.

Column: mmc1.docx-0-
Genes (6): C2, C3, C4A, C5, C9, CD1A
